Paper: PMC3420914
Source: Rummagene, which extracts columns of genes from supplementary tables. Genes are given as human symbols even where the study used another organism, and not in the table's order.

Column: pone.0041551.s009.xls-Sheet1-Unnamed_2
Caption: large to draw conclusions. A full summary of all 140 positions is available in **Table S4**  Summary of the 140 positions submitted for validation. (XLS)  Click here for additional data file
Genes (95): FLG CCDC8 DSPP MUC5AC SIGLEC10 ZNF7 MUC2 CFAP298 FRG2C FRG1 KDM7A H2AZ2 ARL10 PHF21A AQP9 FOXD4 FEZ1 AGGF1 DRC4 PPP4R2 MUC3A MUC4 CDC42BPB CYP27A1 PDE4DIP SZT2 GXYLT1 FCGBP PEF1 SLC25A23 CCDC175 CD46 SERPINA9 PKP3 RIN1 SLC2A1 CAPN2 FAM8A1 LCE1E KMT5A SPRR2E MUC20 RHPN2 ZNF829 BCAR1 DPY19L1 NDUFS1 IPO9 MUC6 ZNF607 BAIAP2L2 AFG2B GOLGA4 LILRA2 DRC5 KCNJ12 GDF5 DCHS2 ZSCAN22 NCF2 USH1C ALDH16A1 TEKT4 PARP4 TMED9 ZNF480 PRR19 MAN1B1 PABPC1 REV3L CHRNA1 TTBK2 NPAS2 DUSP5 MRPL9 CYP11B1 HORMAD1 ARID1B LILRB3 CEP350 HRNR DMKN HLA-DQB2 GIPR SIDT2 RTL1 KRTAP4-6 PCMTD1 IGSF3 TRPM5 ZNF256 NBPF9 AQP7 TDRD5 SVIL

Column: pone.0041551.pdf-0-Unnamed_2
Genes (20): ARID1B REV3L ZNF607 ARL10 PEF1 TRPM5 TMED9 PRR19 SLC25A23 ZSCAN22 ALDH16A1 IPO9 KDM7A NPAS2 NCF2 LILRA2 RTL1 SERPINA9 DRC5 ZNF480

Column: pone.0041551.pdf-1-Unnamed_3
Genes (15): PKP3 FEZ1 GIPR SIDT2 LILRB3 USH1C ZNF829 RIN1 SVIL MRPL9 ZNF7 FLG DMKN AQP7 KRTAP4-6
